Paper: PMC12154317
Gene lists read by software from the paper's tables and supplementary files (Rummagene). Names were converted to human gene symbols, whatever the organism studied; row order is not kept.

Column: ijms-26-05207.nxml-Table_2-Gene
Genes (9): FGF8, ANOS1, DUSP6, WDR11, TACR3, IL17RD, DCC, PROK2, CHD7
